Gene lists read by software from the paper's tables and supplementary files (Rummagene). Names were converted to human gene symbols, whatever the organism studied; row order is not kept.

Genes (6): ATP5PF, F2, F3, F5, F7, F8
Column: 432_2024_5998_MOESM1_ESM.docx-4-Number

Paper: PMC11496337
